Paper: PMC12685650
Gene lists read by software from the paper's tables and supplementary files (Rummagene). Names were converted to human gene symbols, whatever the organism studied; row order is not kept.

Column: Table4.docx-0-Characteristic
Genes (6): UNC13D, TRIM21, APOL1, NOD2, HDHD2, PEG3
